Source: Rummagene, which extracts columns of genes from supplementary tables. Genes are given as human symbols even where the study used another organism, and not in the table's order.

Genes (6): BRCA1, MSH6, MSH2, MLH1, BRCA2, EPCAM
Column: v1.xml-Table_2-Mutated_gene

Paper: PMC10433689
